Paper: PMC12900434
Gene lists read by software from the paper's tables and supplementary files (Rummagene). Names were converted to human gene symbols, whatever the organism studied; row order is not kept.

Column: pbio.3003647.s005.xlsx-sheet-S1_Table_Genes_of_CRISPR-Cas9_negative_screening_p_0_01_log2Fold_change_-1_0_and_good_sgRNAs_5; pbio.3003647.s009.xlsx-Figure1B-S1_Table_Genes_of_CRISPR-Cas9_negative_screening_p_0_01_log2Fold_change_-1_0_and_good_sgRNAs_5
Genes (979): A2M, AAGAB, ABCB8, ABCE1, ABHD6, ABRACL, ABTB1, ACOXL, ACP6, ACSS2, ADAMTS13, ADGRA3, ADI1, ADPRHL1, AGBL5, AGGF1, AGPS, AGR2, AIG1, AKAP12, AKAP3, AKIRIN1, AKR1C4, AMELX, AMN1, ANGPTL3, ANGPTL6, ANK2, ANKFN1, ANKRD28, ANKRD33, ANKRD46, ANO3, ANOS1, AP1S3, APTX, ARHGAP21, ARHGAP29, ARHGEF37, ARK2N, ARL14, ARL14EPL, ARL15, ARL6, ARMC10, ARMCX2, ARMH1, ARPC5L, ARSK, ASCC3, ASF1A, ASF1B, ASIP, ASRGL1, ASTE1, ATAD2B, ATAD3A, ATG13, ATG2B, ATP13A4, ATP5MGL, ATP5MJ, ATP6V0D1, ATP8A1, ATP8B4, ATP9A, ATXN1, AZU1, B3GNT5, B3GNT7, BAGE, BAIAP2, BAIAP3, BCAP29, BCL2L13, BCL2L15, BEND6, BEST2, BEX3, BICC1, BLM, BLOC1S2, BLOC1S5, BLTP1, BMP5, BRD7, BRINP3, BRME1, BST2, BTBD1, C10orf105, C12orf57, C14orf39, C16orf86, C17orf75, C2, C4A, C4orf46, C5AR2, C5orf58, C6orf136, C7orf33, C9orf72, CA4, CA7, CABP5, CACNA1A, CALU, CAMK2D, CAMKK2, CAMKMT, CAMSAP3, CAPRIN1, CASP6, CATSPER1, CATSPERD, CATSPERQ, CC2D2A, CCAR2, CCDC106, CCDC127, CCDC142, CCDC146, CCDC169, CCDC90B, CCIN, CCL17, CCM2, CCT8, CD207, CD274, CD300C, CD58, CDC26, CDC37L1, CDC42BPA, CDH12, CDH24, CDK11A, CDK13, CDK16, CDK17, CDK6, CDK7, CDS2, CERS4, CES1, CES3, CETN1, CFHR4, CGA, CGRRF1, CHD3, CHEK2, CHML, CHN2, CHRNG, CHST7, CLASP1, CLCA1, CLCN4, CLMP, CLN8, CLNS1A, CLXN, CMA1, CNBP, CNFN, CNOT3, CNTLN, CNTN5, COG7, COIL, COL5A2, COL6A6, COPS7A, COQ6, COQ8B, COTL1, COX7B2, COX7C, CP, CPNE5, CPNE9, CREBL2, CRELD1, CRELD2, CRLF3, CROT, CRP, CRTAM, CRYGN, CST9L, CSTA, CTIF, CUL4A, CUL5, CWC15, CXCR4, CYP21A2, CYP3A7, CYP7B1, CYSTM1, CYYR1, DAB1, DAPK3, DBNDD1, DCN, DCP2, DCTN6, DDB2, DDHD1, DDI2, DDX1, DEDD2, DEFB112, DEFB115, DEFB116, DENND4C, DENND6B, DERL3, DESI1, DFFA, DGKD, DHX8, DKKL1, DMAC2L, DNAAF4, DNAAF9, DNAH3, DNAJC8, DNHD1, DNTT, DOCK4, DOK6, DPM3, DPP7, DPRX, DPY19L3, DSG2, DTX2, DUS3L, DUS4L, DUSP3, DYNC2I1, DYNC2LI1, DYNLT5, DYRK1A, EDARADD, EDDM3B, EFHC1, EFNB1, EIF3K, ELF1, ELF4, ELMOD2, ELOVL2, ELOVL6, ENPP4, ENTPD4, EPB41L5, EPCAM, EPGN, EPS8, ERCC5, ERLEC1, ERLIN1, ERO1B, ETFBKMT, ETFRF1, EXOC3L2, EXOC6, EXT2, F11R, FABP3, FAM111B, FAM117A, FAM120B, FAM133A, FAM168B, FAM177A1, FAM209A, FAM20B, FAM241B, FAM53B, FANCL, FASN, FAT2, FBXL15, FCHSD2, FDCSP, FEM1A, FERRY3, FES, FEZ2, FGD4, FHIP1B, FHIP2A, FKBP5, FKTN, FNDC1, FNDC11, FOLR3, FOXD4L5, FOXK2, FPR1, FTO, FUNDC2, FXR1, FXR2, G6PC2, G6PD, GAB1, GABARAPL2, GABRA1, GABRD, GALNT4, GARIN4, GASK1B, GC, GCH1, GDE1, GDNF, GDPGP1, GEMIN2, GFM2, GFPT1, GFUS, GGT5, GHRH, GIMAP2, GIN1, GINM1, GJA8, GJD4, GLUL, GLYR1, GNAI3, GNRH2, GOT1, GPALPP1, GPBP1L1, GPER1, GPR148, GPR158, GPR3, GPR84, GPX6, GRAMD2B, GRIK4, GRXCR1, GSDMD, GSG1, GSKIP, GSTA1, GSTO1, GTF2H2, GTF2IRD2, GTPBP2, GULP1, GYPB, H4C13, HAPLN1, HARBI1, HARS2, HDAC5, HEATR5B, HERC2, HEY1, HGS, HINT3, HMMR, HNMT, HNRNPA0, HNRNPU, HOXD3, HP, HPS1, HROB, HS3ST5, HSD17B3, HSPA13, HSPE1, HSPH1, HTR1A, HTR1F, HTRA4, HVCN1, IDE, IFI16, IFI44, IFNA10, IFNK, IFT20, IGSF5, IKZF5, IL12B, IMMP1L, IMPACT, IMPDH2, INSIG2, INTS10, IPO7, IQCE, IQCJ, ITFG1, ITGA2B, ITGA4, ITGAM, ITIH2, ITPR1, JAM3, JDP2, KCNJ13, KCNK2, KCTD4, KCTD5, KDM4C, KIAA1549, KLF16, KLHDC10, KLHL40, KMT2A, KPTN, KRT13, KRT6B, KRT81, KRTAP10-9, KRTAP12-1, KRTAP19-7, KRTAP3-3, KRTAP4-7, KRTAP9-3, KRTAP9-9, KYAT3, L2HGDH, LARP1B, LATS2, LCE1C, LCT, LDAF1, LEF1, LEPR, LGALS14, LGALS2, LGR4, LHCGR, LHFPL7, LHX4, LIMD1, LIN52, LIPT1, LMAN1, LMAN1L, LMNB1, LPL, LRBA, LRIG1, LRRC37A, LRRC4C, LRRFIP1, LRRIQ3, LRRIQ4, LRTM2, LSM12, LSM14A, LTN1, LXN, LY6E, LYZ, MACC1, MAGEB18, MAGI1, MAGT1, MAK, MAP2K2, MAP4K3, MASP2, MBIP, MBNL2, MCHR1, MCM10, MCRIP2, MCTS1, MECP2, METRNL, METTL18, METTL25B, MIER3, MIMS1, MKKS, MLH3, MMGT1, MMP27, MMS22L, MOAP1, MOGAT3, MORF4L2, MPHOSPH10, MPPED1, MRPS33, MRPS7, MS4A13, MS4A5, MSANTD3, MSH6, MSRB1, MT1M, MTA1, MTA2, MTIF3, MTMR7, MTRES1, MXD3, MYBPHL, MYCBP, MZT2A, NAMPT, NANS, NARF, NAXE, NCBP1, NCBP3, NCEH1, NCOR1, NDUFA1, NDUFAF2, NDUFV1, NEBL, NECAP2, NEK2, NELL1, NEXMIF, NF1, NFKB1, NHLRC3, NHS, NKTR, NKX2-8, NLRP11, NLRP14, NME5, NMNAT2, NNAT, NOC3L, NOS2, NOTUM, NPC1L1, NPHP1, NPRL3, NQO2, NRG1, NRG2, NRTN, NRXN3, NSG2, NSUN5, NSUN6, NUDT7, NUDT9, NUGGC, NUP98, OARD1, ODAD1, ODC1, ODF4, OGN, OLFM4, OMD, OR11H2, OR1L3, OR2V1, OR4C11, OR4S2, OR51I2, OR52J3, OR52N5, OR5AS1, OR5I1, OR6S1, OR8B3, OR8S1, OR8U1, ORC4, ORMDL2, OVCH1, P3H1, PACRGL, PADI4, PAIP1, PALM3, PAM, PANK1, PAPSS2, PARG, PATE1, PATE3, PBK, PCBP4, PCNX1, PDC, PDE1A, PDE4C, PDE6A, PDE8B, PDXK, PDZD4, PDZD7, PDZRN4, PEA15, PEX6, PHACTR1, PHF20L1, PHTF2, PHYHIPL, PIAS4, PIERCE2, PIGR, PIGU, PIGW, PIK3R4, PIPOX, PITPNC1, PKP1, PLA2G10, PLA2G12B, PLA2G4B, PLPP7, PLS1, PLS3, PLSCR1, PMS1, PNLIP, PNMA8B, PODN, POLN, POLR3GL, PPFIBP2, PPIL4, PPIL6, PPP1R12A, PPP1R17, PPP2R5E, PPP5C, PRADC1, PREPL, PRKCE, PRKCI, PRKG1, PRKN, PROX1, PRPF18, PRR14L, PRR15L, PRSS12, PRSS54, PRTG, PSEN1, PSG5, PSG6, PSMB7, PSMD13, PSME4, PSTK, PTAR1, PTGES, PTGR3, PTP4A2, PTPN20, PTPRD, PTPRK, PUS7, PWP1, PWWP2A, PYHIN1, PYY, QRSL1, RAB1B, RAB26, RABEP2, RABGAP1L, RACGAP1, RAD23B, RAD9B, RALGPS2, RASGEF1C, RBAK, RBKS, RBM11, RBM34, RBMS1, RCL1, RDH11, RDX, REG3A, REL, RELB, RETNLB, RFPL4A, RGSL1, RHEX, RHNO1, RHOB, RHOD, RHOG, RILPL1, RIMBP2, RINL, RMND5A, RMP64, RND2, RNF183, RNF216, RO60, ROCK1, RPL10L, RPL12, RPL31, RPN2, RPP14, RPS4Y2, RPS6KA1, RRP8, RRS1, RSBN1L, RSPH10B, RSPH9, RTN4RL1, RUBCN, RUSC2, RXFP1, S100A3, SACK1E, SACM1L, SAP18, SART3, SATL1, SBDS, SBNO1, SCAF11, SCAI, SCML1, SCN11A, SCNN1A, SCNN1G, SCP2D1, SCPEP1, SEL1L2, SELENOM, SELENOT, SEMA3D, SEMG2, SENP2, SENP5, SERF1A, SERINC1, SFTPC, SFXN2, SHISA5, SHROOM1, SHROOM4, SIRPB1, SKAP1, SLA2, SLAMF6, SLAMF8, SLC17A1, SLC17A8, SLC22A14, SLC22A4, SLC25A23, SLC25A46, SLC25A53, SLC39A10, SLC39A2, SLC3A1, SLC46A1, SLC5A2, SLC7A6, SLC8A1, SLCO1B1, SLK, SMAGP, SMPD1, SMPDL3A, SMR3A, SMU1, SMURF2, SNAP29, SNED1, SNX18, SNX19, SOAT1, SOCS5, SOCS6, SOX1, SP8, SPATA22, SPATA4, SPMIP4, SPSB1, SPSB4, SPTSSB, SRFBP1, SRP68, SRSF7, SSTR4, SSX2IP, STAG2, STAT4, STAU1, STEAP2, STRAP, STX17, SULT6B1, SUPV3L1, SYCP2L, SYPL2, SYT9, TAAR1, TAF13, TAF2, TAL2, TAPT1, TAS2R19, TBC1D24, TBC1D5, TCEA1, TCF12, TCN1, TCP11L2, TDRKH, TERF1, TESK1, TESPA1, TET2, TFAP2B, TGIF2LY, THAP5, THBS4, THOC7, THUMPD1, THY1, TIMM23, TIPRL, TLR10, TM9SF1, TM9SF2, TMEM203, TMEM209, TMEM212, TMEM216, TMEM232, TMEM234, TMEM248, TMEM263, TMEM43, TMEM51, TMEM74, TMEM79, TMEM95, TMLHE, TMTC2, TNFAIP6, TNFRSF1B, TNFRSF8, TNIK, TNNI2, TOGARAM1, TPD52, TRAF3, TRAF3IP2, TRAPPC13, TREM1, TRHDE, TRIM52, TRIM54, TRIM64, TRIP4, TRMT1L, TRMT44, TRMT61A, TRPC1, TRPC3, TRPM7, TSEN15, TSGA13, TSLIG1, TSLIG3B, TSPAN18, TSPYL1, TSPYL6, TTC17, TTC9C, TTLL2, TUBA3C, TUBA3E, TUT4, TXLNB, TXNDC15, TYSND1, UBA6, UBE2D1, UBE2G2, UBE2H, UBE2M, UBE2N, UBE2Q1, UBL3, UBR1, UBXN7, UGT3A2, URB1, USH1C, USP15, USP27X, USP30, USP39, USP4, USP6NL, VAMP4, VCF2, VILL, VRTN, VWA3B, WBP2NL, WDFY3, WDR37, WDR6, WDR73, WFDC10B, WIF1, XKR3, XPO4, XPO6, XRCC2, YIF1A, YIPF1, YKT6, YTHDF2, YWHAB, ZBED8L, ZBTB35, ZBTB9, ZCCHC12, ZCCHC18, ZFP90, ZFY, ZMYM6, ZNF112, ZNF157, ZNF17, ZNF174, ZNF20, ZNF257, ZNF263, ZNF292, ZNF319, ZNF337, ZNF385D, ZNF395, ZNF407, ZNF426, ZNF439, ZNF511, ZNF558, ZNF567, ZNF571, ZNF608, ZNF70, ZNF711, ZNF737, ZNF770, ZNF780B, ZPLD1, ZRANB3, ZSWIM5, ZWILCH, ZYX

Column: pbio.3003647.s005.xlsx-sheet-Unnamed_1; pbio.3003647.s009.xlsx-Figure1B-Unnamed_1
Genes (977): A2M, AAGAB, ABCB8, ABCE1, ABHD6, ABRACL, ABTB1, ACOXL, ACP6, ACSS2, ADAMTS13, ADGRA3, ADI1, ADPRHL1, AGBL5, AGGF1, AGPS, AGR2, AIG1, AKAP12, AKAP3, AKIRIN1, AKR1C4, ALPK3, AMELX, AMN1, ANGPTL3, ANGPTL6, ANK2, ANKFN1, ANKRD28, ANKRD46, ANKRD52, ANO3, ANOS1, AP1S3, APTX, ARHGAP21, ARHGAP29, ARHGEF37, ARK2N, ARL14, ARL14EPL, ARL15, ARL4D, ARMC10, ARMCX2, ARMH1, ARPC5L, ARSK, ASCC3, ASF1A, ASF1B, ASIP, ASRGL1, ASTE1, ATAD2B, ATAD3A, ATG13, ATG2B, ATP13A4, ATP5MGL, ATP5MJ, ATP6V0D1, ATP8A1, ATP8B4, ATP9A, ATXN1, AZU1, B3GNT5, B3GNT7, BAGE, BAIAP2, BAIAP3, BCAP29, BCL2L13, BCL2L15, BEND6, BEST2, BEX3, BICC1, BLM, BLOC1S2, BLOC1S5, BLTP1, BMP5, BRD7, BRINP3, BRME1, BST2, BTBD1, C10orf105, C12orf57, C14orf39, C16orf86, C17orf75, C2, C4A, C4orf46, C5AR2, C5orf58, C6orf136, C7orf33, C9orf72, CA4, CA7, CABP5, CACNA1A, CALU, CAMK2D, CAMKK2, CAMKMT, CAMSAP3, CAPRIN1, CASP6, CATSPER1, CATSPERD, CATSPERQ, CC2D2A, CCAR2, CCDC106, CCDC127, CCDC142, CCDC146, CCDC169, CCDC90B, CCIN, CCL17, CCM2, CCT8, CD207, CD274, CD300C, CD58, CDC26, CDC37L1, CDC42BPA, CDH12, CDH18, CDK11A, CDK13, CDK16, CDK17, CDK6, CDK7, CDS2, CERS4, CES1, CES3, CETN1, CFHR4, CGA, CGRRF1, CHD3, CHEK2, CHML, CHN2, CHRNG, CHST7, CLASP1, CLCA1, CLCN4, CLMP, CLN8, CLNS1A, CLXN, CMA1, CNBP, CNFN, CNKSR3, CNOT3, CNTLN, CNTN5, COG7, COIL, COL5A2, COL6A6, COPS7A, COQ6, COQ8B, COTL1, COX7B2, COX7C, CP, CPNE5, CPNE9, CREBL2, CRELD1, CRELD2, CRLF3, CROT, CRP, CRTAM, CRYGN, CST9L, CSTA, CTIF, CUL4A, CUL5, CWC15, CXCR4, CYP21A2, CYP3A7, CYP7B1, CYSTM1, CYYR1, DAPK3, DBNDD1, DCN, DCP2, DCTN6, DDB2, DDHD1, DDI2, DDX1, DEDD2, DEFB112, DEFB115, DEFB116, DENND4C, DENND6B, DERL3, DESI1, DFFA, DGKD, DHX8, DKKL1, DMAC2L, DNAAF4, DNAAF9, DNAH3, DNAJC8, DNHD1, DNTT, DOCK4, DOK6, DPM3, DPP7, DPRX, DPY19L3, DSG2, DTX2, DUS3L, DUS4L, DUSP3, DYNC2I1, DYNC2LI1, DYNLT5, DYRK1A, EDARADD, EDDM3B, EFHC1, EFNB1, EIF3K, ELF1, ELF4, ELMOD2, ELOVL2, ELOVL6, ENPP4, ENTPD4, EPB41L5, EPCAM, EPGN, EPS8, ERCC5, ERLEC1, ERLIN1, ERO1B, ETFBKMT, ETFRF1, EXOC3L2, EXOC6, F11R, FABP3, FAM111B, FAM117A, FAM120B, FAM133A, FAM168B, FAM177A1, FAM209A, FAM20B, FAM241B, FAM53B, FANCL, FASN, FAT2, FBXL15, FCHSD2, FDCSP, FEM1A, FERRY3, FES, FEZ2, FGD4, FHIP1B, FHIP2A, FKBP5, FKTN, FNDC1, FNDC11, FOLR3, FOXD4L5, FOXK2, FPR1, FTO, FUNDC2, FXR1, FXR2, G6PC2, G6PD, GAB1, GABARAPL2, GABRA1, GABRD, GALNT4, GARIN4, GASK1B, GC, GCH1, GDE1, GDNF, GDPGP1, GEMIN2, GFM2, GFPT1, GFUS, GGT5, GHRH, GIMAP2, GIN1, GINM1, GJA8, GJD4, GLUL, GLYR1, GNAI3, GNRH2, GOT1, GPALPP1, GPBP1L1, GPER1, GPR148, GPR158, GPR3, GPR84, GPX6, GRAMD2B, GRIK4, GRXCR1, GSDMD, GSG1, GSKIP, GSTA1, GSTO1, GTF2H2, GTF2IRD2, GTPBP2, GULP1, GYPB, H4C13, HAPLN1, HARBI1, HARS2, HDAC5, HEATR5B, HERC2, HEY1, HGS, HINT3, HMMR, HNMT, HNRNPA0, HNRNPU, HOXD3, HP, HPS1, HROB, HS3ST5, HSD17B3, HSPA13, HSPE1, HSPH1, HTR1A, HTR1F, HTRA4, HVCN1, IDE, IFI16, IFI44, IFNA10, IFNK, IFT20, IGSF5, IKZF5, IL12B, IMMP1L, IMPACT, IMPDH2, INSIG2, INTS10, IPO7, IQCE, IQCJ, ITFG1, ITGA2B, ITGA4, ITGAM, ITIH2, ITPR1, JAM3, JDP2, KCNJ13, KCNK2, KCTD4, KCTD5, KDM4C, KIAA1549, KLF16, KLHDC10, KLHL40, KMT2A, KPTN, KRT13, KRT6B, KRT81, KRTAP10-9, KRTAP12-1, KRTAP19-7, KRTAP3-3, KRTAP9-3, KRTAP9-9, KYAT3, L2HGDH, LARP1B, LATS2, LCE1C, LCT, LDAF1, LEF1, LEPR, LGALS14, LGALS3, LGR4, LHCGR, LHFPL7, LHX4, LIMD1, LIN52, LIPT1, LMAN1, LMAN1L, LMNB1, LOC100996750, LPL, LRBA, LRIG1, LRRC37A3, LRRC4C, LRRFIP1, LRRIQ3, LRRIQ4, LRTM2, LSM12, LSM14A, LTN1, LXN, LY6E, LYZ, MACC1, MAGEB18, MAGT1, MAP2K2, MAP4K3, MASP2, MBIP, MBNL2, MCHR1, MCM10, MCRIP2, MCTS1, MECP2, METRNL, METTL18, METTL25B, MIER3, MIMS1, MKKS, MLH3, MMGT1, MMP27, MMS22L, MOAP1, MOGAT3, MORF4L2, MPHOSPH10, MPPED1, MRPS33, MRPS7, MS4A13, MS4A5, MSANTD3, MSH6, MSRB1, MT1M, MTA1, MTA2, MTIF3, MTMR7, MTRES1, MXD3, MYBPHL, MYCBP, MZT2A, NAMPT, NANOS2, NANS, NAXE, NCBP1, NCBP3, NCEH1, NCOR1, NDUFA1, NDUFAF2, NDUFV1, NEBL, NECAP2, NEK2, NELL1, NEXMIF, NF1, NFKB1, NHLRC3, NHS, NKTR, NKX2-8, NLRP11, NLRP14, NME5, NMNAT2, NNAT, NOC3L, NOTUM, NPC1L1, NPHP1, NPRL3, NQO2, NRG1, NRG2, NRTN, NRXN3, NSG2, NSUN5, NSUN6, NUDT7, NUDT9, NUGGC, NUP98, OARD1, ODAD1, ODC1, ODF4, OGN, OLFM4, OMA1, OMD, OR11H2, OR1L3, OR2V1, OR4C11, OR4S2, OR51I2, OR52J3, OR52N5, OR5AS1, OR5I1, OR6S1, OR8B3, OR8S1, OR8U1, ORC4, ORMDL2, OVCH1, P3H1, PACRGL, PADI4, PAIP1, PALM3, PAM, PANK1, PAPSS2, PARG, PATE1, PATE3, PBK, PCBP4, PCNX1, PDE1A, PDE4C, PDE6A, PDE8B, PDXK, PDZD4, PDZD7, PDZRN4, PEA15, PEX6, PHACTR1, PHF20L1, PHTF2, PHYHIPL, PIAS4, PIERCE2, PIGR, PIGU, PIGW, PIK3R4, PIPOX, PITPNC1, PKP1, PLA2G10, PLA2G12B, PLA2G4B, PLPP7, PLS1, PLS3, PLSCR1, PMS1, PNKD, PNLIP, PNMA8B, PODN, POLN, POLR3GL, PPFIBP2, PPIL4, PPIL6, PPP1R12A, PPP1R17, PPP2R5E, PPP5C, PRADC1, PREPL, PRKCE, PRKCI, PRKG1, PRKN, PROX1, PRPF18, PRR14L, PRR15L, PRSS12, PRSS54, PRTG, PSEN1, PSG5, PSG6, PSMB7, PSMD13, PSME4, PSTK, PTAR1, PTGES, PTGR3, PTP4A2, PTPN20, PTPRD, PTPRK, PUS7, PWP1, PWWP2A, PYHIN1, PYY, QRSL1, RAB1B, RAB26, RABEP2, RABGAP1L, RACGAP1, RAD23B, RAD9B, RALGPS2, RASGEF1C, RBAK, RBKS, RBM11, RBM34, RBMS1, RCL1, RDH11, RDX, REG3A, REL, RELB, RETNLB, RFPL4A, RGSL1, RHEX, RHNO1, RHOB, RHOD, RHOG, RILPL1, RIMBP2, RINL, RMND5A, RMP64, RND2, RNF138, RNF183, RNF216, RO60, ROCK1, RPL10L, RPL12, RPL31, RPN2, RPP14, RPS4Y2, RPS6KA1, RRP8, RRS1, RSBN1L, RSPH10B, RSPH9, RTN4RL1, RUBCN, RUSC2, RXFP1, S100A3, SACK1E, SACM1L, SAP18, SART3, SATL1, SBDS, SBNO1, SCAF11, SCAI, SCN11A, SCNN1A, SCNN1G, SCP2D1, SCPEP1, SEL1L2, SELENOM, SELENOT, SEMA3D, SEMG2, SENP5, SERF1A, SERINC1, SFTPC, SFXN2, SHISA5, SHROOM1, SHROOM4, SIRPB1, SKAP1, SLA2, SLAMF6, SLAMF8, SLC17A1, SLC17A8, SLC22A14, SLC22A4, SLC25A23, SLC25A46, SLC25A53, SLC39A10, SLC39A2, SLC3A1, SLC46A1, SLC5A2, SLC7A6, SLC8A1, SLCO1B1, SLK, SMAGP, SMPD1, SMPDL3A, SMR3A, SMU1, SMURF2, SNAP29, SNED1, SNX18, SNX19, SOAT1, SOCS5, SOCS6, SOX1, SP8, SPATA22, SPATA4, SPMIP4, SPSB1, SPSB4, SPTSSB, SRFBP1, SRP68, SRSF7, SSTR4, SSX2IP, STAG2, STAT4, STAU1, STEAP2, STRAP, STX17, SULT6B1, SUMO1, SUPV3L1, SYCP2L, SYPL2, SYT9, TAAR1, TAF13, TAF2, TAL2, TAPT1, TAS2R19, TBC1D24, TBC1D5, TCEA1, TCF12, TCN1, TCP11L2, TDRKH, TERF1, TESK1, TESPA1, TET2, TFAP2B, TGIF2LY, THAP5, THBS4, THOC7, THUMPD1, THY1, TIMM23, TIPRL, TLR10, TM9SF1, TM9SF2, TMEM203, TMEM209, TMEM212, TMEM216, TMEM232, TMEM234, TMEM248, TMEM263, TMEM43, TMEM51, TMEM74, TMEM79, TMEM95, TMLHE, TMTC2, TNFAIP6, TNFRSF1B, TNFRSF8, TNIK, TNNI2, TOGARAM1, TPD52, TRAF3, TRAF3IP2, TRAPPC13, TREM1, TRHDE, TRIM52, TRIM54, TRIM64, TRIP4, TRMT1L, TRMT44, TRMT61A, TRPC1, TRPC3, TRPM7, TSEN15, TSGA13, TSLIG1, TSLIG3B, TSPAN18, TSPYL1, TSPYL6, TTC17, TTC9C, TTLL2, TUBA3C, TUBA3E, TUT4, TXLNB, TXNDC15, TYSND1, UBA6, UBE2D1, UBE2G2, UBE2H, UBE2M, UBE2N, UBE2Q1, UBL3, UBR1, UBXN7, UGT3A2, URB1, USH1C, USP15, USP27X, USP30, USP39, USP4, USP6NL, VAMP4, VCF2, VILL, VRTN, VWA3B, WBP2NL, WDFY3, WDR37, WDR6, WDR73, WFDC10B, WIF1, XKR3, XPO4, XPO6, XRCC2, YIF1A, YIPF1, YKT6, YTHDF2, YWHAB, ZBED8L, ZBTB35, ZBTB9, ZCCHC12, ZCCHC18, ZFP90, ZFY, ZMYM6, ZNF112, ZNF121, ZNF157, ZNF17, ZNF174, ZNF257, ZNF263, ZNF292, ZNF319, ZNF337, ZNF385D, ZNF395, ZNF407, ZNF426, ZNF439, ZNF511, ZNF558, ZNF567, ZNF571, ZNF608, ZNF70, ZNF711, ZNF737, ZNF770, ZNF780B, ZPLD1, ZRANB3, ZSWIM5, ZWILCH, ZYX

Column: pbio.3003647.s008.xlsx-sheet-S4_Table_Types_of_alternative_splicing_in_differential_genes; pbio.3003647.s008.xlsx-sheet-Unnamed_1; pbio.3003647.s009.xlsx-Figure4A-S4_Table_Types_of_alternative_splicing_in_differential_genes; pbio.3003647.s009.xlsx-Figure4A-Unnamed_1
Genes (991): AACS, AARSD1, AASDH, ABCD4, ABHD11, ABHD14A, ABHD6, ABI2, ACAA1, ACACA, ACOT9, ACSL1, ACSL4, ACY1, ADAM22, ADCK2, ADD1, ADGRE5, ADGRG1, ADGRV1, ADNP, AGAP6, AGER, AGFG1, AIG1, AKAP7, AKT1, ALAS1, ALDOA, ALG13, ALG9, AMN1, ANK2, ANKRD11, ANKRD23, ANKRD28, ANKRD33B, ANKRD36, ANKRD6, ANKS1A, ANLN, AP1M2, AP4M1, APLF, APLP1, APP, APPL1, ARAP1, ARFIP1, ARHGAP10, ARHGAP23, ARHGAP5, ARHGEF9, ARMC9, ARVCF, ASAH2B, ASB6, ASH1L, ASPH, ASXL1, ASXL2, ATF2, ATP11A, ATP11C, ATP2C1, ATP6V0A1, ATPAF1, ATRN, AUP1, AURKB, AVL9, B4GALNT1, BAIAP2, BAZ2A, BAZ2B, BBOF1, BBS5, BCAS3, BCAT2, BCHE, BCLAF3, BCS1L, BICD1, BICRA, BIN1, BKGD, BMAL1, BMAL2, BORA, BORCS8, BPTF, BRMS1L, BTG3, BTN2A2, BTN3A3, BZW1, C11orf65, C16orf46, C19orf44, C1orf162, C2CD2L, C2CD5, CALCOCO1, CALU, CAMTA2, CANT1, CAPRIN2, CARF, CASP8, CAST, CBX1, CBY1, CC2D2A, CCDC120, CCDC125, CCDC14, CCDC146, CCDC148, CCDC150, CCDC159, CCDC171, CCDC18, CCDC186, CCDC24, CCDC30, CCDC74B, CCDC91, CCM2, CCNC, CCNL2, CCNY, CD47, CDK5RAP1, CDK5RAP2, CDKL3, CDKN2A, CDV3, CELF1, CELF2, CENPI, CENPN, CEP164, CEP170, CEP192, CEP20, CEP295, CEP350, CEP57L1, CEP70, CEP78, CEP83, CEP85L, CFAP263, CFAP69, CHD1L, CHD2, CHD8, CHEK2, CLCN3, CLDND1, CLEC16A, CLK2, CLN3, CLSTN1, CNOT2, CNTNAP3, CNTNAP3B, COA1, COASY, COBL, COG4, COL27A1, COL8A1, COP1, COPB2, COQ4, COQ6, COX10, COX20, CPEB4, CPSF6, CRAT, CREB5, CREM, CRIM1, CRTC1, CRYL1, CSNK1G3, CTNND1, CTPS1, CTSB, CUL9, CYB561D1, CYB5R5, CYBC1, CYREN, DAG1, DCAF11, DCLRE1C, DCTD, DDHD1, DDIAS, DDX11, DDX5, DEF8, DELE1, DENND3, DENND4A, DENND5B, DENND6B, DET1, DGKD, DGLUCY, DHDH, DHPS, DHRS13, DHTKD1, DIAPH2, DICER1, DLG1, DMAP1, DMKN, DMPK, DMXL2, DNAH14, DNASE1L1, DNM1L, DNM2, DNMT3B, DOCK7, DPCD, DPH7, DPY19L4, DRC12, DST, DTX2, DUS4L, DVL1, EBPL, ECT2, EDC3, EEA1, EEF1D, EEFSEC, EFTUD2, EGFL8, EIF3H, EIF4E2, EIF4G3, ELF4, ELL2, ELMO2, ELMO3, ELOVL5, EML2, EMSY, ENDOV, ENKD1, ENOSF1, ENSA, ENTPD6, EP300, EPB41, EPB41L1, EPB41L2, EPC1, EPN2, ERI3, ERMAP, ERMARD, ETHE1, EVI5, EXOC3, EXOC7, EZH2, FADS1, FAF1, FAHD2A, FAM111A, FAM114A2, FAM133B, FAM184A, FAM193A, FAM193B, FAM219A, FAM222B, FAM227B, FAM234A, FANCI, FARSB, FBF1, FBRS, FBXL4, FBXL5, FBXO16, FBXO41, FBXW7, FCHSD1, FGFR1, FHIP1A, FHOD3, FIGNL1, FKBP7, FMNL1, FN1, FNBP1, FNDC4, FNIP1, FNIP2, FOXP4, FPGS, FSD1L, FXR1, G3BP1, GABBR1, GALNT10, GALNT7, GAPVD1, GARRE1, GATAD2A, GBA1, GBA2, GDE1, GEMIN7, GGA1, GGACT, GGCX, GIGYF2, GK, GLIS3, GMPR2, GNB1L, GOLGA3, GOLGA7, GOLIM4, GON4L, GOPC, GOSR2, GPATCH4, GPN3, GPR180, GSDMB, GSTCD, GTF2H1, GTF2H3, GTF2IRD2B, GTPBP1, GTPBP10, GTPBP8, GTSE1, HACE1, HACL1, HAUS4, HAUS5, HBP1, HDAC7, HDAC8, HDAC9, HDGF, HDLBP, HEATR5B, HECTD2, HELLS, HHAT, HM13, HNRNPD, HPS5, HROB, HUWE1, HYAL3, ICMT, IFI44, IFRD2, IFT80, IFT88, IFTAP, IGFN1, IKZF4, IL15RA, IL17RA, IL18, IL27RA, IL4I1, IL6ST, INPP5K, INSR, IP6K1, IQCB1, IQCE, IQCK, IQUB, IRAK1BP1, IRF3, IRF7, ITCH, ITGA10, ITPKB, JHY, JUP, KANSL2, KATNBL1, KCTD20, KIAA0040, KIAA0753, KIAA1191, KIF16B, KIF27, KIF9, KIFC3, KLF7, KLHL13, KLHL7, KMT2C, KPNA4, KRABD3, KRABD4, KRIT1, KYAT1, LARP1B, LARP4, LCA5L, LDAH, LETMD1, LHFPL2, LIAS, LIN54, LMO7, LRP8, LRRC20, LRRC23, LRRFIP2, LSM14B, LTO1, LUC7L, LYPLAL1, LYRM1, LYRM7, MAP4, MAPK10, MAPKAP1, MAPKAPK5, MAPT, MARF1, MARK2, MARK3, MARVELD2, MAST2, MASTL, MATCAP2, MBD4, MBNL1, MEAK7, MED15, MED16, MED23, MEIS1, METTL27, METTL6, METTL8, MFF, MFSD12, MFSD8, MGA, MGST3, MIB2, MICAL3, MIF4GD, MINDY1, MIPOL1, MIS18BP1, MKNK1, MKS1, MLLT10, MLLT6, MMS22L, MNMIP1, MOCS1, MOSPD1, MPDU1, MPND, MPP3, MPPE1, MPRIP, MRI1, MROH1, MRPL21, MRPL43, MRPL48, MRPS15, MRPS18C, MRPS28, MSH6, MSI2, MSL1, MTCH2, MTCP1, MTHFSD, MTMR1, MTMR14, MTUS1, MYL12A, MYL5, MYO6, MYO9A, NAB1, NADK, NADSYN1, NAF1, NAGLU, NAP1L1, NAPB, NASP, NBEAL2, NBPF14, NBPF15, NCOA1, NDOR1, NDRG3, NDST2, NDUFAF2, NECAP1, NEDD1, NEDD4L, NEGR1, NEMP1, NEXN, NFAT5, NFATC1, NFKB2, NGDN, NIPA2, NME1, NOD1, NPHP4, NPM1, NPRL2, NPRL3, NR3C1, NRCAM, NRM, NSMF, NTNG1, NUB1, NUDT13, NUDT7, NUP62, OBSCN, OCEL1, OCIAD1, OGDH, OPHN1, OPTN, ORAI2, OSBPL1A, OSBPL3, OTX1, OXR1, P3H4, PABPC4, PACRGL, PAN2, PARD3, PARP3, PARP4, PATJ, PBRM1, PCK2, PDE10A, PDE4DIP, PDPK1, PDPR, PDXDC1, PER3, PEX5, PGS1, PHACTR2, PHETA1, PIAS2, PIBF1, PICALM, PIGN, PIGO, PIK3CB, PIKFYVE, PILRB, PIP5K1C, PKM, PKNOX1, PLA2R1, PLD2, PLD3, PLEKHA1, PLEKHG2, PLEKHH1, PLK4, PLS1, PLSCR1, PLXNB1, PMF1, PML, PNPLA6, PNPLA8, POGLUT3, POLDIP3, POLE2, POLL, POLR2J2, POMT1, POMT2, POT1, POU6F1, PPA2, PPFIBP1, PPIA, PPIP5K1, PPIP5K2, PPM1A, PPOX, PPP1R21, PPP4R3B, PPP6R3, PRDM15, PRDM2, PRELID3A, PREPL, PRIMPOL, PRKAG1, PRKD3, PRKRIP1, PRMT5, PRPF40B, PRR13, PRR14, PRR14L, PRRG1, PSEN1, PSMB3, PSME3IP1, PSPH, PTAR1, PTBP2, PTBP3, PTCD2, PTK2, PTPN23, PTPN3, PTPRA, PUS3, QTMAN, QTRT2, RAB11FIP3, RAB27A, RAB31, RABL2B, RACGAP1, RAD1, RAD21L1, RAD51D, RAD52, RALGAPB, RALGDS, RALGPS1, RALGPS2, RANBP17, RAPGEF1, RAPGEF2, RBM15, RBM39, RBM42, RBMXL1, RCC1, RCL1, RECQL, RELCH, REPIN1, RFFL, RGS5, RHBDD1, RIBC1, RIC8B, RIF1, RITA1, RLF, RMND1, RNF135, RNF146, RNF167, RNF32, RNF41, RNH1, RPL17, RPL23A, RPL37A, RPS24, RREB1, RSAD1, RSBN1L, RSPH3, RTRAF, RUBCN, RUFY3, SAMD4A, SBF2, SCAMP3, SCFD2, SCMH1, SCRN3, SDCCAG8, SEC16A, SEC31A, SENP1, SEPTIN9, SERAC1, SERGEF, SERPINB8, SETDB1, SF1, SFI1, SGK3, SH2D3A, SH3GLB2, SH3YL1, SHLD2, SIL1, SIN3A, SLC25A19, SLC25A23, SLC25A26, SLC26A6, SLC29A1, SLC2A8, SLC30A6, SLC35A1, SLC35B1, SLC37A3, SLC38A9, SLC50A1, SLFN11, SLIT2, SLMAP, SLU7, SMAD5, SMARCA2, SMARCAL1, SMCHD1, SMG6, SMG7, SMIM7, SMOX, SMTN, SNRPD2, SP140L, SP2, SP4, SPAG16, SPATS2, SPATS2L, SRFBP1, SRGAP1, SRGAP2, SRPK1, SSBP4, ST7L, STARD3NL, STEAP2, STK39, STOML1, STRN4, STX18, STX2, STYXL1, SUCO, SUN1, SUPT20H, SWAP70, SYBU, SYNE1, SYNJ2BP-COX16, TAB3, TACC2, TAF1C, TAF5, TAF6, TANC1, TANGO2, TAOK3, TARBP2, TASP1, TATDN3, TBC1D16, TBC1D2, TBC1D31, TBC1D5, TBC1D8, TBCEL, TBL1XR1, TBXAS1, TCAIM, TCF7, TDRD3, TEAD1, TEAD2, TEDC2, TEP1, TET3, TEX30, TFB2M, TGDS, TGFBR1, TIMMDC1, TIPIN, TJAP1, TJP1, TLE1, TLE3, TLE4, TMBIM6, TMCC1, TMCO4, TMEM106A, TMEM135, TMEM143, TMEM145, TMEM168, TMEM209, TMEM218, TMEM230, TMEM260, TMEM267, TMEM8B, TMPO, TMUB2, TNC, TNNT1, TNRC6A, TNS3, TOGARAM1, TOM1L1, TOP1MT, TOP3A, TPCN1, TPD52L1, TPM4, TRA2A, TRAPPC2, TRAPPC6A, TRAPPC9, TRERF1, TRIM26, TRIM32, TRIM37, TRIP6, TRMT2B, TRMT61B, TRPS1, TRPT1, TSLIG1, TTC23, TTC3, TTI1, TUBGCP4, TUBGCP5, TUBGCP6, TULP3, TUT4, TVP23C-CDRT4, TXNDC11, TXNL4A, U2AF1L4, UAP1L1, UBAP2, UBE2A, UBE3A, UBXN11, UBXN8, UHRF2, ULK4, UNKL, UPF3A, UQCC6, USB1, USP25, UTRN, VAPB, VCPKMT, VEPH1, VEZT, VPS50, VSIG10, WASHC2C, WDFY3, WDR31, WDR53, WDR59, WDR62, WIPI1, WNK1, WNT5B, WWC1, WWP1, XIAP, XPNPEP1, XRCC3, ZBED3, ZBTB38, ZBTB44, ZBTB48, ZBTB49, ZC2HC1A, ZC3H11A, ZCWPW1, ZDHHC13, ZDHHC20, ZDHHC3, ZFAND1, ZFAND2B, ZFHX3, ZFP90, ZFTA, ZFX, ZFYVE27, ZKSCAN5, ZNF10, ZNF107, ZNF112, ZNF133, ZNF136, ZNF138, ZNF140, ZNF142, ZNF195, ZNF202, ZNF213, ZNF214, ZNF222, ZNF226, ZNF227, ZNF23, ZNF250, ZNF254, ZNF260, ZNF283, ZNF3, ZNF30, ZNF320, ZNF343, ZNF346, ZNF347, ZNF417, ZNF433, ZNF444, ZNF445, ZNF485, ZNF512, ZNF517, ZNF528, ZNF557, ZNF559, ZNF561, ZNF562, ZNF566, ZNF568, ZNF573, ZNF585A, ZNF639, ZNF655, ZNF678, ZNF680, ZNF684, ZNF695, ZNF706, ZNF707, ZNF708, ZNF711, ZNF75A, ZNF772, ZNF775, ZNF780A, ZNF786, ZNF827, ZNF846, ZNF90, ZNG1E, ZNHIT6, ZNRF1, ZSCAN20, ZSCAN32, ZSCAN9, ZSWIM7, ZSWIM9, ZZZ3

Column: pbio.3003647.s009.xlsx-Figure4C-Unnamed_0
Genes (11): AKT1, CD47, DMKN, LETMD1, MGST3, MRPS18C, PDPK1, PIK3CB, RUBCN, TPM4, WIPI1
